Paper: PMC7329139
Source: Rummagene, which extracts columns of genes from supplementary tables. Genes are given as human symbols even where the study used another organism, and not in the table's order.

Column: pgen.1008803.s008.xlsx-S5_Table-S5_Table_Top-ranked_differentially_expressed_genes_from_microarray_expression_analysis_of_three_MYO5B_mutants
Caption: analyzed for enrichment of cellular processes using the Gene Ontology tool GOrilla (http://cbl-gorilla.cs.technion.ac.il) [38] (**S5 Table**)  Top-ranked differentially expressed genes from microarray expression analysis of three MYO5B mutants.Average expression values (log2-transformed) from microarray mRNA differential expression analysis of three MYO5B mutants in SK-N-AS cells; MUT 1(p.L587P), MUT 2 (p.G1611S), and MUT 3 (p.R1641C) compared to wild type (WT) MYO5B. Calculations are based on measures from two trials and three time points of proliferation (SK-N-AS passages p23 and p30 for time point 48h and 72h, and one replicated SK-N-AS p23 trial at 24h). t-statistic (t), significance (P.Value, and adj.p) and fold change (FC) from the MUTvsWT group comparisons are presented per mutation and time point. Only the top -ranked genes, i.e. present in at least 2 time points for at least 2 mutants, or at least 1 time point for 3 mutants, are listed in the table (see S1 File for details).(XLSX)  Click here for additional data file
Genes (39): ACSS3, ADAMTS4, AKR1E2, ARMCX2, ATP8A1, CCDC85A, CEMIP, COL4A1, CORIN, DLX5, EMB, EPB41L4A, FBXO32, FILIP1L, FLT1, FN1, FRMD3, GALNT13, GCG, IGFBP7, IL24, INSM2, ITGA10, LPAR1, LRRN3, LTBP1, LYPD1, PHGDH, PLCL1, POPDC2, POSTN, RIMS2, ROR2, SALL1, SCN8A, SEMA3A, SORBS2, UCP2, ZNF426
